Paper: PMC12339397
Gene lists read by software from the paper's tables and supplementary files (Rummagene). Names were converted to human gene symbols, whatever the organism studied; row order is not kept.

Column: 41556_2025_1709_MOESM7_ESM.xlsx-Aged_vs_Young_HSPC_RNA-seq_DEGs-Gene
Genes (749): AADAT AAR2 ABCA13 ABHD12 ABHD13 ABT1 ACACB ACAP3 ACTL6A ADAM10 ADAMTS1 ADAMTSL4 ADCY6 ADH5 ADM ADRA2A AFDN AMN AMOTL2 ANAPC13 ANKH ANKLE2 ANKRD16 ANKRD46 ANTKMT ANTXR2 ANXA2R AP3D1 AP3M2 APMAP ARC ARG2 ARHGAP26 ARHGAP6 ARPC5 ARRDC2 ARSK ATF3 ATF4 ATG16L2 ATG9B ATP13A1 ATP5F1D ATXN7L3B AVEN AVP BACC1 BAG3 BBC3 BCL3 BCR BEST1 BHLHE40 BLCAP BMP2K BMP6 BOD1 BPNT2 BRD2 BRF1 BTBD19 BTG1 BTG2 C12orf57 C17orf67 C1QTNF4 C1orf122 C22orf39 C2CD2 C3orf80 C5orf24 C8orf82 CACHD1 CALM2 CARMIL2 CBFB CCDC102A CCDC50 CCDC61 CCN1 CCNH CCNL1 CD48 CD69 CD83 CD99 CDC34 CDC42BPB CDC42SE1 CDC42SE2 CDK13 CDK16 CDKN1A CDKN2AIP CEBPB CENPV CERKL CGREF1 CHKA CHORDC1 CHPT1 CHRM3 CHST7 CISH CITED2 CITED4 CKB CLHC1 CLK1 CLSTN1 CLTB CNNM4 CNOT8 COLGALT1 COTL1 COX16 CPEB3 CPNE2 CREB5 CRLS1 CRYBG1 CSF1 CSNK1E CSNK1G2 CTDP1 CUL3 CXCL2 CXCL3 CYCS CYTH4 D2HGDH DACT1 DAZAP1 DBF4 DDIT3 DDX3X DDX51 DEPP1 DGAT1 DHRS1 DIPK1B DKC1 DMWD DNAJA1 DNAJA4 DNAJB1 DNAJB2 DNAJB6 DNAJC1 DOCK7 DUSP1 DUSP2 DUSP28 DXO DZIP1L ECI1 EFCC1 EFHD2 EFNB2 EGR1 EGR4 EHBP1L1 EID2 EIF1 EIF2AK3 EIF3B EIF4A1 EIF4A3 EIF4G3 EIF5 ELAVL1 ELL2 EMILIN2 ENC1 ENDOD1 ENPP2 ERG28 ESYT2 ETF1 ETV3 FAF1 FAM133A FAM174C FAM193B FAM234B FAM43A FAM50A FAM53C FAM89B FBXL17 FBXL6 FBXO11 FBXO33 FBXO34 FCMR FEM1B FGFR1 FIZ1 FKRP FLT3 FMNL1 FOS FOSB FOSL1 FSCN1 FSTL3 FTH1 FUCA1 FYN GABARAPL1 GADD45B GADD45G GATA2 GBP5 GCLM GFM1 GGCX GHITM GLI4 GLIPR1 GLRX5 GLS GMPR GNB2 GNG11 GPR3 GPS2 GRB10 GSK3A GSPT1 GTPBP6 H1-10 H1-2 H1-5 H2AC11 H2AC12 H2AC13 H2AC14 H2AC16 H2AC18 H2AC19 H2AC21 H2AC4 H2AC6 H2AC8 H2AX H2BC11 H2BC12 H2BC15 H2BC18 H2BC5 H2BC6 H2BC7 H2BC8 H3C1 H3C10 H3C13 H4C1 H4C12 H4C2 H4C5 H4C6 H4C8 H4C9 HABP4 HACD4 HENMT1 HERPUD1 HES4 HEXD HMGCS1 HMGN4 HMOX2 HNRNPH2 HOOK2 HPS6 HRAS HSPA1A HSPA1B HSPA2 HSPA5 HSPB1 HSPG2 HTRA3 HYAL2 ICAM1 ICAM5 ID2 IDI1 IDUA IER2 IER3 IER3IP1 IER5 IER5L IFFO1 IFIT2 IFRD1 IL6ST ING2 INPP5E INPPL1 INSR INTS5 INTS6 IRF1 IRF2BPL IRGQ ISCA2 ITGAL ITPKC ITPRIPL2 JAG1 JMJD6 JUN JUNB JUND KATNAL1 KCNQ1 KCTD10 KDM6B KIAA1143 KIF13A KIT KLF10 KLF11 KLF13 KLF2 KLF4 KLF9 KLHL12 KLHL15 LAMP1 LAMP2 LANCL1 LAPTM4A LCORL LCP1 LEMD2 LIMK2 LINGO3 LIPA LMNB2 LMO2 LONRF1 LOXL1 LRP5 LRRC37A3 LRRC47 LRRC70 LRRC75B LTB LTBP3 LY75 LYN LYSMD2 LZTFL1 M6PR MAFF MAFG MANBAL MAP2K2 MAP3K3 MAP3K5 MAP7D1 MAPK1 MAPK12 MARK2 MCL1 MCMBP MEAF6 MED12L MED9 MELTF MFAP4 MFSD1 MGAT4B MIDN MIS12 MKNK2 MLXIP MOB1A MREG MRNIP MRPL20 MRPS22 MTCH2 MTHFD1L MXD1 MXD4 MYO1G NAA20 NAGLU NAMPT NAP1L5 NBL1 NBPF19 NCBP2AS2 NCOA7 NEDD4L NEFH NEK7 NENF NEU1 NFE2L3 NFKB1 NFKB2 NFKBIA NFKBIE NFKBIZ NOCT NOL12 NOS3 NOTCH4 NPDC1 NPPC NR4A1 NR4A3 NRAS NRIP1 NSMF NT5M NUDT19 NUDT21 NUDT3 NUFIP2 OAF OBSL1 ODC1 OGFRL1 OSBP OSBPL6 OSTM1 OTUD1 OTUD4 OTUD5 OTULIN P3H3 PACS1 PAG1 PAQR8 PARP12 PAWR PBXIP1 PDCD7 PDCL3 PDE7A PDF PDLIM1 PELI1 PER1 PERP PEX11B PEX2 PGAM1 PGP PGRMC1 PHAX PHLDA1 PHLDA2 PHLDA3 PIGX PIK3IP1 PIM3 PINK1 PKD1 PKD2 PLA2G6 PLB1 PLCB3 PLK3 PMAIP1 PNMA1 PNMT PNP PNRC1 PODXL2 POLE3 POLR1C POLR2M POLRMT PPP1R15B PPP1R26 PPP1R35 PPP2R2D PPP2R3B PPP4R3A PPTC7 PRDM8 PRKAR2B PRKCD PRKD1 PRMT6 PROM1 PRR29 PRR7 PRSS21 PRXL2C PSIP1 PTCD1 PTCH2 PTGS2 PTMS PTOV1 PTPRA PURB QPCT RAB11A RAB11FIP3 RAB21 RAB26 RAB2A RAC1 RALGDS RANBP6 RASAL3 RASD1 RASL10A RASL11B RASSF2 RASSF6 RBBP4 RBKS RCC2 RDH13 RECQL4 RELB REPS1 RFC3 RFK RGCC RGL4 RGS16 RGS2 RHOB RIPK2 RIPOR3 RMND5A RND1 RNF139 RNF144B RNF145 RPUSD2 RRP12 RSAD2 RTN1 RUFY1 RUNX1 RXFP1 S100A11 SAC3D1 SAMD4A SAMSN1 SAP30 SAT1 SBF1 SCARF1 SEC24B SELL SEMA3C SEMA6C SEPTIN5 SERPINB8 SERPINE1 SERTAD1 SESN1 SESTD1 SETD7 SGK1 SGSM2 SH2B2 SH3GLB2 SIAH2 SIK3 SIRT1 SKI SKIL SLC16A3 SLC1A5 SLC20A1 SLC22A17 SLC25A25 SLC25A33 SLC2A13 SLC2A3 SLC30A1 SLC35A5 SLC35D2 SLC37A1 SLC38A1 SLC39A6 SLC66A2 SLC7A5 SLCO3A1 SMAD3 SMARCA2 SMARCD2 SMG9 SNAI1 SNED1 SOCS1 SOX12 SPAG7 SPHK1 SPINK2 SPIRE1 SPNS3 SPPL3 SPRY1 SPRY2 SPTLC2 SQSTM1 SRM SRP9 SRSF7 SSBP4 SSR1 ST3GAL2 STAC STARD3 STARD4 STK11 STK17A STXBP6 SUN2 TAF10 TAMALIN TAPT1 TATDN2 TCF7 TESK1 TEX14 TFPI TGFB1 THAP5 THBS1 THEM4 TICAM1 TIPARP TLE3 TLE4 TLE5 TLK2 TM9SF2 TMED10 TMED7 TMEM107 TMEM167A TMEM254 TMEM33 TMOD3 TMX4 TNF TNFAIP3 TNFRSF10D TNFSF9 TOB1 TOP2B TP53I11 TP53INP2 TRA2B TRAF2 TRAM1 TRAPPC10 TRIB1 TRIM39 TRIOBP TSC22D2 TSC22D3 TSEN15 TSEN34 TSN TSPAN2 TSPAN33 TSPAN7 TSPYL2 TSPYL5 TSR3 TTC7A TTC7B TUBA4A TUBB2A TUBB4B TUFT1 TULP2 TXNDC5 UAP1L1 UBC UBE2M UBE2S UBE2W UBL3 UBN1 UBQLN1 UBR3 ULK2 UPF1 UQCC6 USP12 VASH1 VMA21 VPS25 VSIG10L VWA1 WBP1L WDFY3 WHAMM WRNIP1 XRCC5 YBX3 YRDC YTHDF1 YWHAH ZBED1 ZBED3 ZBTB10 ZBTB16 ZBTB44 ZBTB46 ZBTB7A ZC3H12A ZDHHC12 ZFAND5 ZFP3 ZFP36 ZFP36L1 ZFP36L2 ZKSCAN7 ZMIZ1 ZNF107 ZNF180 ZNF253 ZNF267 ZNF287 ZNF441 ZNF502 ZNF598 ZNF627 ZNF746 ZNF771 ZNF775 ZNF821 ZNF829 ZNF839 ZNF845 ZNF853 ZNF92 ZRANB1 ZSCAN31

Column: 41556_2025_1709_MOESM8_ESM.xlsx-AML_Healthy_HSPC_RNA-seq_DEGs-Gene
Genes (1977): AADAT AAGAB AAK1 AAR2 ABCA1 ABCA13 ABCF1 ABHD1 ABHD12B ABHD13 ABHD17B ABI1 ABI3BP ABT1 ACACB ACAD10 ACBD4 ACCS ACD ACO2 ACOT2 ACP2 ACSL3 ACSM3 ACTB ACTG1 ACTN1 ACTR1A ACTR2 ACTR3 ACVR1C ACY3 ACYP1 ADA ADAM10 ADAM15 ADAM8 ADAP1 ADARB2 ADCY2 ADD3 ADGRG1 ADGRG5 ADGRG6 ADHFE1 ADIPOR1 ADISSP ADPGK ADRB2 ADRM1 AFG3L2 AGAP4 AGPAT2 AGTRAP AHI1 AHNAK AIF1 AK4 AKAP19 AKAP3 AKIP1 ALDH1A1 ALDOA ALMS1 ALOX15B ALPG ALPP ALS2CL AMN ANAPC11 ANAPC4 ANKEF1 ANKRD26 ANKRD37 ANKRD42 ANKRD6 ANKS3 ANLN ANO9 ANOS1 ANPEP ANTXR2 ANXA11 ANXA2 ANXA2R ANXA3 ANXA7 AP1G2 AP1S2 AP2M1 AP3B1 AP3S1 AP4B1 APBB1IP APBB3 APC APLP2 APMAP APOL4 AR ARAF AREG ARF1 ARFGAP2 ARGLU1 ARHGAP20 ARHGAP22 ARHGAP25 ARHGAP30 ARHGAP33 ARHGAP4 ARHGAP6 ARHGDIB ARHGEF11 ARHGEF12 ARHGEF39 ARID3A ARID4B ARK2N ARL13B ARL4A ARL5A ARL8B ARMCX1 ARMCX2 ARMCX4 ARMH1 ARPC1A ARPC2 ARPC3 ARPC5 ARPC5L ARRDC1 ARRDC2 ARSK ASAH1 ASH1L ASPSCR1 ATF6 ATG13 ATG4D ATG9B ATOSA ATOSB ATP10A ATP23 ATP2A3 ATP2B1 ATP5F1B ATP6AP1 ATP6AP2 ATP6V0A2 ATP6V0B ATP6V0D1 ATP6V0E2 ATP6V1B2 ATP6V1G1 AUNIP AURKB AVP BAALC BACH1 BAG1 BAG4 BAG5 BAIAP3 BAK1 BANK1 BBS5 BCAP31 BCAS4 BCAT2 BCCIP BCL6B BECN1 BEX2 BID BIRC5 BIRC6 BLOC1S2 BLTP3B BLVRB BLZF1 BMAL1 BMERB1 BMI1 BMP1 BMP2 BMP2K BNIP2 BRD3OS BRK1 BROX BRPF1 BSG BST2 BTBD19 BTF3L4 BTG1 C10orf143 C11orf21 C11orf71 C12orf57 C16orf54 C17orf67 C19orf38 C1orf56 C20orf96 C3orf18 C3orf80 C4orf36 C5orf24 C5orf63 C9orf43 C9orf78 CACNA1A CACNA1F CACNB2 CACNB4 CALCRL CALD1 CAMK1D CAPN1 CAPRIN1 CAPRIN2 CARMIL2 CASP2 CASP6 CASP8 CAT CATSPER2 CATSPERG CAV1 CAV2 CAVIN2 CBFA2T2 CCDC12 CCDC121 CCDC146 CCDC15 CCDC171 CCDC175 CCDC181 CCDC24 CCDC42 CCDC50 CCDC51 CCDC61 CCDC9B CCL3L3 CCL5 CCN1 CCN3 CCNA1 CCNA2 CCNB1 CCND1 CCNF CCNG1 CCNH CCNJ CCNT2 CD164 CD22 CD274 CD34 CD36 CD37 CD40 CD44 CD48 CD63 CD72 CD82 CD84 CD9 CD99 CDADC1 CDC123 CDC20 CDC42 CDC42BPG CDC42SE2 CDC50A CDC73 CDCA3 CDCA4 CDH1 CDH7 CDH9 CDK1 CDK20 CDK2AP2 CDK5RAP3 CDK6 CDK9 CDKN2AIP CDKN2D CDKN3 CDR2 CDYL2 CEACAM21 CEBPG CELF1 CEMIP2 CENPA CENPF CENPT CEP162 CEP170 CEP290 CEP350 CEP57L1 CEP70 CEP85L CERT1 CES4A CETP CFAP20 CFAP298 CFAP36 CFD CFH CFL1 CFLAR CHD3 CHD8 CHIC2 CHID1 CHM CHMP1B CHORDC1 CHST11 CIAPIN1 CISD2 CITED2 CKAP2L CLCF1 CLCN4 CLCN7 CLDN5 CLDND1 CLEC12A CLEC3B CLEC7A CLECL1 CLGN CLHC1 CLIC1 CLIC4 CLIP2 CLIP3 CLTC CMTM3 CMTM6 CMTM8 CNDP2 CNKSR2 CNMD CNN2 CNOT3 CNOT7 CNOT8 CNP CNST CNTN1 COCH COL1A1 COL23A1 COL9A2 COMMD9 COMT COPA COPB1 COPE COPG1 COPG2 COQ10A COQ10B COQ8A COQ8B CORO1A CORO1C CORO7 COTL1 COX19 COX5A COX6A1 COX6C COX7A2L CP CPD CPEB4 CPLANE2 CPNE7 CPSF6 CPT1A CPT1C CRBN CREB3 CREB3L4 CRELD1 CRHBP CRIP1 CRIP2 CRLF2 CROCC CRPPA CRYBG3 CS CSDE1 CSF3R CSGALNACT1 CSGALNACT2 CSNK1A1 CSNK1G3 CSNK2A1 CST3 CTC1 CTDP1 CTDSPL CTHRC1 CTPS1 CTSA CTSC CTSD CTSG CTSW CUL2 CUL5 CUL7 CXCR4 CXXC5 CYBRD1 CYC1 CYLD CYP1B1 CYP4F22 CYP7B1 CYRIA CYRIB CYTL1 DAZAP2 DBNL DCBLD1 DCP1A DCSTAMP DCTN4 DCTN5 DCUN1D1 DCUN1D4 DDIT4 DDOST DDX28 DDX3X DDX6 DEAF1 DECR2 DEDD DEGS1 DENND10 DENND1C DENND3 DENND6B DEPDC1 DERA DESI1 DHX29 DHX8 DHX9 DIAPH2 DIP2A DISC1 DKC1 DLGAP2 DLL1 DMAP1 DMKN DMRTA1 DNAJA1 DNAJA2 DNAJA4 DNAJB1 DNAJB2 DNAJC18 DNAJC7 DNTT DOCK1 DOCK11 DOCK6 DORIP1 DPH1 DPH7 DPP3 DPP9 DPY19L2 DR1 DRC4 DRC8 DSTYK DTX3 DUSP10 DUSP14 DUSP4 DXO DZIP3 E2F2 E2F8 EAF1 ECE1 ECHS1 ECI2 EDEM1 EDRF1 EEF1AKMT3 EFL1 EFNB1 EFNB2 EFR3A EGLN1 EGLN3 EHD1 EHHADH EIF3M EIF4A1 EIF4A2 EIF4E EIF4E2 EIF4EBP2 EIF4ENIF1 EIF4H EIF6 ELAPOR2 ELF2 ELF4 ELL ELL2 ELOA EMC3 EMC7 EMCN EMILIN1 EML6 EMP3 ENG ENGASE ENKD1 ENO1 ENO2 ENOSF1 ENPP2 ENTPD6 ENTREP3 EPHA1 EPHB6 EPM2AIP1 EPOR EPS15 EPS8 ERC1 ERCC6L2 ERI2 ERLN ERP44 ERVFRD-1 ESCO2 ESPL1 ESR2 ETFB EVI5L EXOC5 EZR F11R F12 FAAH FADS3 FAIM FAM107B FAM117A FAM133A FAM13A FAM174B FAM193B FAM204A FAM32A FAM8A1 FAM91A1 FASTKD5 FAT4 FAXDC2 FBF1 FBN1 FBXL13 FBXL3 FBXO30 FBXO34 FBXO36 FBXO8 FBXW5 FBXW7 FCHSD1 FEM1B FERMT3 FERRY3 FGF13 FGL2 FHIP2A FHL3 FLCN FMNL3 FMO4 FNBP1 FNDC3B FOSB FOXN3 FPGS FPGT-TNNI3K FRA10AC1 FRY FTH1 FUT6 FUZ FYB1 FYN FYTTD1 FZD6 G3BP1 G3BP2 GADD45A GADD45B GADD45G GALM GALNT14 GALNT3 GALT GAPDH GARRE1 GAS7 GASK1B GATA1 GATA2 GATM GBP2 GCLC GCNT2 GET3 GET4 GFI1B GFOD1 GGCX GGNBP2 GGT5 GGT7 GHITM GIMAP8 GKAP1 GLIPR2 GLTP GLUD1 GMDS GMFB GMFG GMPS GNAI2 GNB4 GNG11 GNG2 GNPDA1 GNPTAB GNPTG GOLGA7 GOLPH3 GOLT1A GOLT1B GORASP2 GP1BA GPAT3 GPATCH2 GPATCH3 GPN3 GPR141 GPR155 GPX1 GPX7 GRB10 GSTM2 GTF2H5 GTF3A GTPBP4 GTSE1 GUCD1 GUCY1B1 GUK1 GYG1 GYPB GYPC GYPE H1-10 H1-2 H1-3 H1-4 H1-5 H2AC11 H2AC12 H2AC20 H2AC4 H2AC8 H2AX H2BC11 H2BC21 H2BC5 H2BC6 H2BC7 H2BC8 H3-3B H3C13 H3C8 H4C2 H4C5 H4C6 H4C8 HABP4 HACE1 HAGHL HAS2 HAUS2 HAUS4 HAUS8 HAVCR2 HBD HBEGF HBS1L HCK HCST HDAC11 HDIP1 HEATR5A HEATR5B HELZ HEMK1 HES1 HEXD HGF HHEX HIGD1A HIPK1 HIRIP3 HJURP HLA-C HLX HMGN3 HMGXB4 HMMR HNRNPH2 HNRNPM HOMER3 HOOK2 HOXA3 HOXA6 HOXA9 HPGD HPS6 HS2ST1 HSD17B14 HSH2D HSP90AA1 HSP90AB1 HSP90B1 HSPA14 HSPA1A HSPA1B HSPA2 HSPA5 HSPA8 HSPA9 HSPB1 HSPD1 HSPE1 HSPH1 HTATIP2 HTATSF1 HTRA3 HYCC1 ICE1 ID2 IDH2 IDH3G IER3IP1 IFIT2 IFITM1 IFRD1 IFT172 IFT27 IFTAP IGF2BP3 IGFBP7 IKBKB IKZF2 IKZF4 IKZF5 IL10RA IL13RA1 IL15RA IL17RA IL1R1 IL1RAP IL2RA IL7 INF2 INKA2 INPP5A INPP5E INPP5K INPPL1 INSIG1 INSYN2A INTS3 INTU IPO8 IQGAP1 IRAG1 IRF9 IRS2 ISG15 ISG20 ITGA2B ITGA6 ITGAX ITGB1 ITGB2 ITM2A ITM2B ITPR2 ITPRID2 ITSN2 JAK1 JAK3 JAM2 JARID2 JCHAIN JMJD7-PLA2G4B JPT1 JUN JUND JUP KANK1 KANSL1 KARS1 KBTBD2 KBTBD4 KBTBD6 KCNK5 KCNQ5 KCNT2 KCTD10 KCTD20 KDELR1 KDM3A KDM5C KHDRBS1 KHDRBS2 KHK KIAA1143 KIAA1958 KIF11 KIF13A KIF15 KIF18B KIF20A KIF20B KIF26B KIF4A KIF5A KIF5B KIFC1 KIRREL1 KL KLF10 KLF4 KLF5 KLF9 KLHDC1 KLHL24 KLHL3 KLHL32 KLHL36 KLHL5 KMT2C KPNA3 KRAS KRI1 L3HYPDH L3MBTL1 LAMA5 LAMP2 LANCL2 LAT2 LAX1 LBR LCA5 LCOR LCORL LCP1 LDHD LGALS1 LGMN LHX6 LIAS LIMA1 LIMCH1 LIN52 LITAF LLPH LMO7 LNP1 LNX2 LPAR6 LPCAT3 LPCAT4 LPIN1 LRAT LRCH4 LRIG1 LRP1 LRP12 LRP2BP LRRC23 LRRC75B LRRC8A LRRC8C LRRCC1 LRRN1 LSP1 LTAP1 LTK LTO1 LUC7L LUZP1 LY6E LYPD6B LYPLA1 LYST LZTS3 MAD2L1BP MAFF MAGI2 MAIP1 MAMDC2 MAMSTR MAN1A1 MAN2B1 MAP1S MAP3K9 MAP4K1 MAP4K4 MAP4K5 MAP9 MAPK6 MAPK8IP3 MAPKAPK3 MAPRE1 MAPRE3 MARCHF2 MARCHF8 MAT2A MCEE MCL1 MCM9 MCOLN3 MCTP2 MDGA2 MDH2 MDM4 ME3 MED1 MED13L MED17 MED30 MED31 MED4 MEF2A MEGF8 MEIS1 MELK MEST METAP1 METRNL MEX3B MEX3C MFAP2 MFAP3L MFGE8 MFSD1 MFSD12 MFSD6 MGLL MGRN1 MGST1 MICAL2 MIDEAS MIER1 MIF4GD MIGA2 MINK1 MINPP1 MITD1 MKNK1 MKRN1 MKS1 MLLT3 MME MN1 MND1 MNMIP1 MOB1A MOB4 MORN4 MPDU1 MPG MPP1 MRNIP MRPL4 MRPL41 MRPL44 MRPL9 MRPS14 MRS2 MT-CO2 MTHFD2 MTM1 MTMR14 MTPAP MTPN MTR MTREX MTSS1 MVP MYB MYBL1 MYBL2 MYCT1 MYD88 MYH7B MYL12A MYL12B MYL6B MYL9 MYLK4 MYO1F MYO1G MYOM2 MZF1 MZT1 NAA20 NAA50 NAA60 NAALADL1 NABP1 NAGK NAIF1 NAP1L2 NAPG NBPF1 NCALD NCAPG NCBP2 NCBP2AS2 NCK1 NCOA3 NCSTN NDC80 NDFIP1 NDST1 NDUFA5 NDUFB9 NDUFS1 NDUFS6 NDUFV2 NEGR1 NEIL1 NEIL3 NEK2 NEK7 NETO2 NFAM1 NFIB NFKBIE NHERF1 NHERF2 NHLRC2 NHP2 NIBAN1 NIP7 NIPA2 NIPSNAP2 NKG7 NKIRAS2 NLN NLRC5 NLRP12 NLRP2 NLRP3 NMD3 NME8 NMRK1 NNT NOC2L NOP16 NOS3 NOTCH4 NOTUM NPLOC4 NPPC NPRL2 NPW NR1I2 NR3C2 NR4A3 NRAS NRBP2 NRIP3 NRROS NTN1 NUDT1 NUDT16L1 NUDT5 NUDT6 NUP214 NUP88 NUP93 NUP98 NUSAP1 OAZ1 OBSCN ODF2L OFD1 OR2C3 OR2T8 OR2W3 OR4D1 OSBPL6 OSBPL9 OSM OTUB1 OTULINL OXA1L OXT P2RX7 P2RY14 P4HB P4HTM PAF1 PAFAH1B2 PAG1 PAK1 PAK4 PALLD PAN2 PANX1 PAQR8 PARS2 PCDH17 PCDH8 PCDHGA10 PCLAF PCLO PCSK5 PCYT2 PDCL3 PDE1C PDE3A PDE3B PDK1 PDLIM7 PDRG1 PDS5B PDZD11 PDZD2 PDZD7 PDZK1IP1 PDZRN4 PEG3 PEPD PER1 PER3 PFDN1 PFKM PFKP PFN1 PGAM1 PGBD1 PGD PGLS PGLYRP2 PGM2L1 PHACTR4 PHF14 PHF20L1 PHIP PHKB PHLDB2 PHLDB3 PHYKPL PIAS1 PIAS2 PICK1 PIGW PIK3R1 PIM2 PIN1 PIR PJA2 PKMYT1 PLA2G4C PLA2G6 PLAA PLAT PLCD3 PLCL1 PLCXD2 PLD1 PLEKHB1 PLEKHB2 PLEKHF2 PLEKHG3 PLEKHG4 PLEKHO1 PLIN2 PLIN3 PLPP5 PLPP7 PML PMPCA PNISR PNKP PNMT PNO1 PNP PNPLA4 PNPLA6 POC1A PODXL2 POFUT2 POGLUT3 POLE3 POLR3F POMP PPARD PPIF PPM1B PPM1H PPP1CA PPP1R11 PPP1R18 PPP1R26 PPP1R3E PPP2CA PPP2R1A PPP2R1B PPP2R2B PPP4C PRAM1 PRCC PRDX4 PRDX5 PRDX6 PRELID1 PRELID3B PREX2 PRIM1 PRKAA1 PRKCD PRKD1 PRKG2 PRKRA PROM1 PROSER1 PRPF38B PRPF40A PRPF40B PRR13 PRR15 PRR29 PRRT1 PRSS2 PRSS23 PRTFDC1 PSD3 PSEN2 PSMA1 PSMA4 PSMB1 PSMB10 PSMB2 PSMB3 PSMB6 PSMB7 PSMC2 PSMD12 PSMD14 PSMD2 PSMD4 PSMD7 PSMD8 PSME3 PSRC1 PSTPIP2 PTAFR PTAR1 PTDSS1 PTGR3 PTGS1 PTH2R PTP4A3 PTPN11 PTPN13 PTPN22 PTPN6 PTPRE PTPRG PTTG1IP PUF60 PWWP3A PYHIN1 PYROXD1 QPRT QRICH1 QTRT1 R3HDM2 R3HDM4 RAB11A RAB14 RAB20 RAB22A RAB27B RAB2A RAB31 RAB32 RAB39B RAB44 RAB4A RAB5A RAB5IF RAB6A RAB8B RABEP1 RABGAP1 RACGAP1 RAD51B RALA RAMAC RANBP3 RANBP6 RAP1B RAPGEF4 RARG RASA3 RASGEF1A RASL11B RASSF2 RASSF5 RASSF6 RASSF9 RB1CC1 RBBP7 RBFOX2 RBM17 RBM33 RBM4B RBM8A RBMX2 RBMXL1 RDH13 RECQL4 RELL1 RESF1 REST REXO1 RFC3 RFESD RFK RFNG RFWD3 RFX1 RFX2 RGP1 RHBDD2 RHEB RHEX RHOA RHOG RIBC2 RINL RIOK3 RIPK1 RIPOR3 RMC1 RMP24 RMP64 RNASEH1 RND1 RNF10 RNF135 RNF138 RNF139 RNF145 RNF150 RNF175 RNF2 RNF207 RNF220 RNF26 RNF7 RNPS1 RO60 ROBO3 ROBO4 RP2 RPA3 RPF1 RPL22L1 RPL23 RPL24 RPL34 RPL38 RPL39 RPN1 RPN2 RPS15A RPS29 RPS6KC1 RPUSD2 RRAS RRM2 RSRP1 RTKN RTL5 RTN1 RUNX1 RWDD4 RXRB RYR3 S100A10 S100A16 S100Z SAMD11 SAT2 SATB1 SBF1 SCAI SCG5 SCNN1D SCUBE1 SDE2 SDHB SDHC SDR42E1 SEC14L2 SEC61A1 SEL1L SEL1L3 SELENOF SELENOT SELP SEMA6C SENP5 SEPHS2 SEPTIN1 SEPTIN11 SEPTIN5 SEPTIN7 SERINC5 SERPINI2 SERTAD1 SETMAR SF3B1 SF3B4 SF3B6 SFMBT2 SFT2D2 SFXN3 SGCZ SGIP1 SGMS2 SH3BGR SH3BGRL SH3BGRL3 SH3BP2 SH3GL3 SH3GLB1 SH3KBP1 SHF SHISA2 SHOC2 SIAH1 SIAH3 SIGIRR SIGLEC10 SIGMAR1 SIK3 SINHCAF SIPA1L1 SIPA1L3 SIRAL2 SKA1 SKA3 SKIL SLA SLC10A3 SLC11A1 SLC15A4 SLC16A11 SLC19A1 SLC1A5 SLC1A6 SLC22A16 SLC22A4 SLC23A2 SLC25A20 SLC25A28 SLC25A29 SLC25A32 SLC25A37 SLC25A43 SLC25A45 SLC25A5 SLC29A1 SLC29A2 SLC2A11 SLC2A6 SLC30A3 SLC35B1 SLC35B2 SLC36A1 SLC38A1 SLC38A12 SLC39A7 SLC40A1 SLC45A3 SLC46A1 SLC75A1 SLC8B1 SLC9A1 SLC9A7 SLC9D1 SLCO5A1 SLITRK4 SLMAP SLX4IP SMAD5 SMARCC1 SMC5 SMG7 SMIM1 SMIM12 SMIM24 SMIM3 SMOX SNAPC5 SNF8 SNN SNRNP70 SNRPB SNRPC SNX11 SNX2 SNX21 SNX32 SOCS1 SOCS2 SOCS6 SOX15 SP100 SP140 SP2 SP3 SPAG4 SPAG5 SPAG7 SPARC SPATA13 SPC25 SPCS3 SPI1 SPIN4 SPINK2 SPOCK3 SPPL2A SPRING1 SPRTN SPTA1 SPTLC3 SRD5A3 SRGN SRP19 SRP72 SRP9 SRPRA SRPX2 SRSF1 SRSF2 SRSF5 SRSF7 SS18 SSBP1 SSBP3 SSPN SSX2IP ST14 ST3GAL4 ST6GAL2 ST6GALNAC6 STAC STAMBPL1 STARD3 STARD5 STARD9 STAT1 STAT4 STK25 STK26 STK36 STK38L STK40 STOML1 STRBP STRN4 STXBP6 STYX SUCO SUMO1 SUMO3 SUPT16H SUPT4H1 SURF4 SUSD3 SUV39H1 SYDE1 SYNCRIP SYNE2 SYNGR2 SYP SYPL1 SYT5 SYTL4 SZT2 TACSTD2 TADA1 TAF1D TAF5L TAF9 TAFA2 TAGLN2 TAMALIN TAOK2 TAP1 TAPBP TARBP1 TARDBP TAX1BP1 TBC1D14 TBC1D17 TBC1D2 TBC1D31 TBCCD1 TBCEL TCEAL1 TCEAL2 TCEAL5 TCEAL7 TCEAL9 TCF7L2 TDRD3 TDRKH TDRP TECR TEF TEK TES TESPA1 TEX15 TEX30 TFB2M TFPI TGFBR1 TGFBR2 TGFBRAP1 TGOLN2 THOC5 THRAP3 THTPA THY1 TIAL1 TIAM1 TIE1 TIGAR TIMM17A TIMP1 TK1 TLE1 TLR2 TM4SF1 TM9SF3 TMED2 TMED5 TMEM106C TMEM11 TMEM116 TMEM120A TMEM123 TMEM125 TMEM127 TMEM131L TMEM160 TMEM164 TMEM167B TMEM170B TMEM183A TMEM218 TMEM272 TMEM41B TMEM45A TMEM50A TMEM65 TMEM8B TMEM9B TMOD2 TMOD3 TMSB15A TMSB4X TMT1A TMTC1 TMTC4 TNFAIP3 TNFAIP8 TNFRSF10B TNFRSF1A TNFSF10 TNFSF12 TNFSF13B TNIP2 TNRC6C TOB2 TOM1L2 TOMM20 TOMM7 TOMM70 TOP2A TOR2A TP53I11 TPCN2 TPD52L2 TPM1 TPM2 TPM3 TPM4 TPMT TPP1 TPST1 TRAF6 TRAFD1 TRAM1 TRANK1 TRHDE TRIAP1 TRIB1 TRIB3 TRIM11 TRIM26 TRIM3 TRIM58 TRIM68 TRIM71 TRIP4 TRMT10B TRO TROAP TRPM2 TSC1 TSC22D2 TSC22D3 TSLIG3A TSN TSNAX TSPAN14 TSPAN5 TSPYL1 TTC12 TUBA1A TUBA1B TUBB6 TUBE1 TUFM TUT7 TVP23A TWSG1 TXN TXNL4A TXNRD1 TYMP TYMS TYROBP TYW5 UBAP2L UBASH3B UBC UBE2C UBE2D3 UBE2E2 UBE2G1 UBE2H UBE2J1 UBE2Q2 UBN2 UBOX5 UBR3 UBTD1 UCHL5 UCK2 UGGT2 UHMK1 UMODL1 UNG UQCRC1 UQCRFS1 URB1 URB2 USB1 USF2 USP10 USP3 USP39 USP40 VAC14 VAMP7 VAPA VARS1 VCL VCPIP1 VDAC2 VENTX VGLL4 VILL VIM VLDLR VMA12 VMP1 VPS18 VPS26A VSIG10L VWF WARS1 WASHC2A WBP11 WDR1 WDR17 WDR18 WDR26 WDR27 WDR41 WDR48 WDR49 WDR53 WDR54 WDR59 WHRN WIPI1 WSB1 WT1 WWTR1 XPNPEP1 XRN2 XRRA1 XXYLT1 XYLT2 YES1 YTHDF2 YWHAQ ZBED1 ZBED4 ZBED5 ZBTB24 ZBTB25 ZBTB39 ZBTB43 ZBTB44 ZBTB5 ZC3H12A ZC3H12B ZC3H15 ZC3H6 ZDHHC12 ZDHHC5 ZFAND2B ZFAND5 ZFP2 ZFP36 ZFP36L1 ZFP36L2 ZFP41 ZFP69B ZFP91 ZFR ZHX1 ZHX2 ZMAT1 ZMAT3 ZMPSTE24 ZNF112 ZNF12 ZNF124 ZNF133 ZNF134 ZNF165 ZNF185 ZNF2 ZNF205 ZNF224 ZNF227 ZNF26 ZNF267 ZNF281 ZNF284 ZNF30 ZNF302 ZNF317 ZNF326 ZNF334 ZNF350 ZNF354B ZNF358 ZNF385A ZNF391 ZNF404 ZNF429 ZNF440 ZNF468 ZNF470 ZNF471 ZNF485 ZNF496 ZNF521 ZNF528 ZNF546 ZNF551 ZNF569 ZNF594 ZNF600 ZNF607 ZNF616 ZNF626 ZNF638 ZNF644 ZNF665 ZNF667 ZNF669 ZNF681 ZNF691 ZNF692 ZNF718 ZNF766 ZNF780A ZNF780B ZNF799 ZNF800 ZNF805 ZNF81 ZNF83 ZNF835 ZNF845 ZNF883 ZNF90 ZNF92 ZNF99 ZSCAN31 ZSWIM3 ZYX

Column: 41556_2025_1709_MOESM9_ESM.xlsx-Chol_vs_Ctrl_hHSPC_RNA-seq_DEGs-Gene
Genes (398): AACS ABCG1 ACACA ACAT2 ACLY ACO1 ACSL3 ACSS1 ACSS2 AEBP1 AGPAT2 AIF1 AIF1L AKNA ALDH1L2 ALDOC ALS2 ANPEP ANXA2 APEH APOL6 ARG2 ARRDC3 ASB13 ASF1B ASH1L ATF4 ATG9A ATP13A2 ATP2C1 BEX1 BEX2 BEX4 BTF3 CARS1 CAT CBR1 CCDC69 CCNE1 CD151 CD44 CD82 CDKN2AIP CENPF CERCAM CERK CKB CLGN CNN3 CNPY4 COL24A1 COMMD6 COX6C COX7C CPXM1 CRY1 CTNNA1 CUL4A CYBRD1 CYFIP1 CYP51A1 DBI DDX6 DEAF1 DHCR24 DHCR7 DNMT3B DRAM1 DYNC2I2 E2F8 EBP EEF1A1 EEF1B2 EEF2 EHD1 EHD2 EIF1 EIF2S3 EIF3E EIF4B EREG ERG28 FADS1 FADS2 FAU FBXW5 FDFT1 FDPS FEN1 FTH1 FTL FUT7 GAS2L3 GBA1 GBP5 GINS2 GLA GMPPB GNPTAB GOLM1 GPAA1 GPCPD1 GPI GSN GSS HBD HDAC3 HECTD3 HENMT1 HGSNAT HK1 HMGCR HMGCS1 HMGN2 HNRNPA1 HNRNPA3 HPDL HSD17B4 HSD17B7 HSH2D HSPB1 IDH1 IDI1 IGLL1 IL2RG INSIG1 IPO9 IRAK1 IVNS1ABP JAML JMJD8 KDELR3 KDM1A KLRG1 KMT5B LAG3 LAMB2 LBR LDLR LIPA LITAF LNX2 LSS LYPLAL1 MAN1A1 MAN2B1 MARCKSL1 MARS1 MAST2 MCM10 MCM4 MCM5 MDK ME1 MEST MFAP4 MMAB MPST MPZL1 MREG MRPS26 MRPS6 MSH6 MSMO1 MT-CO1 MT-CO2 MT-ND1 MTHFD2 MVD MYB MYBL2 MYLIP MZB1 NACA NADK NAP1L1 NCOA4 NHLRC2 NKG7 NKTR NLRP12 NOP53 NPM1 NPW NRIP3 NSDHL NSMCE1 OGA OGT P2RY8 P4HA1 P4HB PABPC1 PCDH9 PCK2 PCYOX1 PCYT2 PDIA6 PDP1 PER3 PGD PHGDH PHLDB2 PITPNM1 PKM PLEC PLIN2 PLOD2 PMAIP1 POLG PPDPF PPIF PPM1G PRDX2 PRKG2 PRSS23 PRXL2A PSPH PTGS1 QPRT RAB34 RAB5B RABIF RBM3 RCC2 RDH11 REC8 RECQL4 RHEX RPL10 RPL10A RPL11 RPL12 RPL13 RPL13A RPL14 RPL15 RPL18 RPL18A RPL19 RPL21 RPL23 RPL24 RPL26 RPL27 RPL27A RPL28 RPL29 RPL3 RPL30 RPL31 RPL32 RPL34 RPL35 RPL35A RPL36 RPL37 RPL37A RPL38 RPL39 RPL41 RPL5 RPL6 RPL7 RPL7A RPL9 RPLP0 RPLP1 RPLP2 RPN1 RPS11 RPS12 RPS13 RPS14 RPS15 RPS15A RPS16 RPS17 RPS18 RPS19 RPS2 RPS20 RPS21 RPS23 RPS24 RPS25 RPS26 RPS27 RPS27A RPS28 RPS29 RPS3 RPS3A RPS4X RPS4Y1 RPS5 RPS6 RPS7 RPS8 RPS9 RPSA RSL24D1 RUFY1 S100A11 S100A4 SAT1 SC5D SCARB1 SCD SELL SELP SERPINB6 SERPING1 SESN2 SH3BGRL3 SH3TC1 SHMT1 SIGMAR1 SIL1 SKP2 SLC16A14 SLC16A9 SLC25A1 SLC25A23 SLC26A6 SLC27A2 SLC29A2 SLC2A5 SLC31A1 SLC35F2 SLC38A2 SLC39A1 SLC3A2 SLC6A6 SLC7A5 SMAD4 SMG5 SORL1 SPARC SPINT1 SPINT2 SPNS3 SQLE SREBF2 SRSF5 STARD4 STT3B SUSD3 TAF15 TAF7 TCF19 TDRD3 TFRC TICRR TIMELESS TK1 TLCD3A TLE5 TM7SF2 TM7SF3 TMED8 TMEM109 TMEM154 TMEM170B TMEM248 TMEM91 TMEM97 TP53BP2 TP53I11 TP53I3 TPCN1 TPRKB TPT1 TRIB3 TRIM5 TRMT13 TSPAN13 TTC3 TTLL12 TXNIP UBA7 UBE2C UCP2 UHRF1 ULK2 UNC13B UQCRC1 USP15 USP28 VIM WASF1 YARS1 ZBTB17 ZDHHC16 ZEB2 ZMAT1 ZNF441 ZNF721

Column: 41556_2025_1709_MOESM9_ESM.xlsx-Chol_Ctrl_aged_hHSPC_RNA_DEGs-Gene
Genes (307): ACOX1 AEBP2 AGPS AIF1 AKAP9 AKR1C3 ANAPC11 ANKRD36C ANLN ANP32E ANXA1 AP2S1 AQR ARID1B ARID2 ARIH1 ARL6IP1 ARMC8 ARPC3 ASH1L ATP2B4 ATP5F1E ATP5MC1 ATP5MC2 ATP5MF ATP5MJ ATP5MK ATP5PB ATP5PF ATP6V0E1 ATP6V1A ATP6V1F B2M BAG4 BANF1 BARD1 BMS1 BPTF BRD3 BST2 BTF3 CACUL1 CANX CAPG CASP2 CCDC18 CD52 CD63 CDC42 CDK4 CELF2 CHCHD2 CHP1 CKAP2 CLEC11A CMTM6 CNST COX5A COX6A1 COX6B1 COX6C COX7A2 COX7B COX7C COXFA4 CPA3 DCTPP1 DDX46 DEPDC1 DIAPH2 DNAJC3 DNPH1 DRAP1 DYNLL1 EEF1B2 EGFL7 EIF2AK4 EIF2S3 ELOB ETNK1 F13A1 FABP5 FADS2 FAF2 FAM76B FAU FYB1 G3BP2 GAB3 GMFG GPX1 GSTO1 GSTP1 HBD HINT1 HLA-DRB1 HLA-DRB5 HOOK3 HSPE1 HSPH1 ITGAE JMJD1C KIF5B KNL1 LAMTOR4 LIMS1 LIN7C MAP3K2 MBNL1 MEA1 MKI67 MLEC MON2 MRPL41 MT-ATP6 MT-ATP8 MT-CO2 MT-ND1 MT-ND2 MT-ND4L MT-ND6 MYL6 NAA38 NAA50 NCOR1 NDUFA1 NDUFB2 NDUFB3 NDUFB6 NDUFB7 NDUFS5 NEMF NIPBL NME4 NOP10 NRAS NUCKS1 OGA OST4 PAN3 PARK7 PCF11 PCM1 PDCL PDS5B PFDN5 PHB1 PHF6 PIAS1 PNKD POLQ POLR2L PPIA PPP1CB PPP1R12A PREB PRPS1 PRRC1 PRSS57 PSMB6 PSMB7 PSME2 RANBP2 RAP2B RBX1 RDX RIF1 RNGTT ROMO1 RPA3 RPL10 RPL11 RPL12 RPL13 RPL13A RPL14 RPL15 RPL18 RPL18A RPL19 RPL21 RPL23 RPL24 RPL26 RPL27 RPL27A RPL29 RPL30 RPL31 RPL32 RPL34 RPL35 RPL35A RPL36 RPL37 RPL37A RPL38 RPL39 RPL41 RPL7A RPL8 RPL9 RPLP0 RPLP1 RPLP2 RPS11 RPS12 RPS13 RPS14 RPS15 RPS15A RPS16 RPS17 RPS18 RPS19 RPS19BP1 RPS20 RPS21 RPS23 RPS24 RPS25 RPS27 RPS27A RPS29 RPS3 RPS3A RPS5 RPS6 RPS7 RPS8 RPS9 RPSA RRN3 RRP1 RSBN1 S100A11 S100A4 S100A6 SBNO1 SCAF11 SCAND1 SDF4 SEC23IP SEH1L SEL1L SELENOH SELENOW SERF2 SF3B5 SHMT2 SLC25A5 SLC30A7 SLC38A1 SLC39A9 SLC5A3 SLIRP SMCHD1 SMIM24 SNRNP25 SNRPB SNRPC SNRPD2 SNRPG SOD1 SON SRRM1 SRSF6 SSR1 STXBP5 SUDS3 SYNGR2 TAGLN2 TBL1XR1 TIMM8B TMA7 TMED2 TMEM106C TMEM14C TMEM248 TMEM33 TMSB10 TMSB4X TMX1 TOPBP1 TRAPPC4 TRIP12 TSPO TXN UBA52 UBB UBL5 UHMK1 UQCC2 UQCR10 UQCRH UQCRQ URM1 UROD VAMP8 VPS41 VPS8 VSIG10 WNK1 ZEB2 ZNF331 ZNF644 ZZZ3
